Paper: PMC5253189
Source: Rummagene, which extracts columns of genes from supplementary tables. Genes are given as human symbols even where the study used another organism, and not in the table's order.

Column: WJC-9-1.nxml--Unnamed_0
Genes (5): CD34 CDH5 KDR PECAM1 PROM1
